Paper: PMC12608641
Source: Rummagene, which extracts columns of genes from supplementary tables. Genes are given as human symbols even where the study used another organism, and not in the table's order.

Column: ijms-26-10275.nxml-Table_1-Gene
Genes (34): GFER, TWNK, NME3, TOP3A, POLG, DNM1L, SUCLG1, POLRMT, DGUOK, DNA2, SPG7, SSBP1, RNASEH1, TK2, TFAM, SLC25A4, MFN2, OPA1, APTX, SLC25A46, GDAP1, ABAT, TMEM65, AFG3L2, POLG2, MGME1, TYMP, MFF, FBXL4, SUCLA2, MPV17, STAT2, RRM2B, SAMHD1
